Paper: PMC9235028
Gene lists read by software from the paper's tables and supplementary files (Rummagene). Names were converted to human gene symbols, whatever the organism studied; row order is not kept.

Column: fphar-13-920779.nxml--Chemokine
Caption: cancer progression. More involved chemokines and their receptors acting on cancer are listed in **Table 2**  Effects on chemokines and their receptors in cancerCXCR4CXCR5CXCR3CCR2CXCR2CXCR7
Genes (5): CCL2 CXCL11 CXCL12 CXCL13 CXCL9

Column: fphar-13-920779.nxml--Receptors
Caption: cancer progression. More involved chemokines and their receptors acting on cancer are listed in **Table 2**  Effects on chemokines and their receptors in cancerCXCR4CXCR5CXCR3CCR2CXCR2CXCR7
Genes (6): ACKR3 CCR2 CXCR2 CXCR3 CXCR4 CXCR5
